Source: Rummagene, which extracts columns of genes from supplementary tables. Genes are given as human symbols even where the study used another organism, and not in the table's order.

Genes (5): ANP32E FAM114A1 H3C2 JAK1 SKIL
Column: ncomms3730-s11.xlsx-SD10-Unnamed_9
Caption: Supplementary Data 10Validated microRNA target SNVs. Detailed data documenting validated microRNA target site mutations defined in this study

Genes (48): AGO2 ALG3 ASPM ATP6V1C1 AURKA BAZ1B C8orf76 CCT3 CYRIB DBF4 DNAJB11 ELOC ENTREP3 ERGIC3 FAM91A1 FLAD1 HDGF KDELR2 KHDC4 LIMK1 LIN9 LSM14B MAPRE1 MRGBP MTDH PCNA POLQ POLR2H POP1 PPIA RBAK RBIS RBL1 RBM12B RPN2 SKP2 SNRPB SNX8 TAF4 TGIF2 TMEM60 TRIP13 UBE2Q1 UCK2 WDR53 YTHDF1 YWHAZ ZNF217
Column: ncomms3730-s9.xlsx-SD8-Unnamed_2
Caption: Supplementary Data 8Top 250 miR-suppressor-target interactions. Heat maps indicate miRNA-mRNA expression correlate across all tumour samples for the given miRNA-target interaction

Genes (63): ABHD5 AKAP11 ANKFY1 APC ARID1A ARIH2 ATM ATXN7 CPEB3 CREBRF CTDSPL CYP2U1 DCP1A DLC1 EIF4E3 EPM2AIP1 FYCO1 GAB1 JADE1 KAT2B KDM6B KIAA0232 KIF1C LONRF1 MAP3K1 MAP4 MICU3 MIEF2 MITF MTUS1 NR3C2 PAFAH1B1 PBRM1 PDE8B PIK3R1 PLCL2 PPP2CB PRICKLE2 PTEN RB1 RBSN SACM1L SASH1 SATB1 SECISBP2L SETD2 SLC25A25 SLMAP SMAD4 SOBP TENT5B TGFBR2 THRB TOM1L2 TP53 TSPYL1 UTRN VAMP2 VHL VPS13D ZBTB4 ZBTB47 ZRANB1
Column: ncomms3730-s8.xlsx-SD7-Unnamed_2
Caption: Supplementary Data 7Top 250 oncomiR-target interactions. Heat maps indicate miRNA-mRNA expression correlate across all tumour samples for the given miRNA-target interaction

Paper: PMC3868236
